Paper: PMC11340715
Source: Rummagene, which extracts columns of genes from supplementary tables. Genes are given as human symbols even where the study used another organism, and not in the table's order.

Column: wjps-7-3.nxml-Table_1-Gene
Genes (22): CTNNB1, FGFRL1, FRAS1, FREM1, FREM2, GAB1, GATA4, HLX, KIF7, LOX, MET, MYOD1, NDST1, NR2F2, PAX3, PBX1, PLS3, SIN3A, SIX1, SLIT3, SOX7, WT1

Column: wjps-7-3.nxml-Table_2-Gene
Genes (8): EFNB1, GPC3, LRP2, LTBP4, MYRF, NIPBL, PIGN, WT1
